Gene lists read by software from the paper's tables and supplementary files (Rummagene). Names were converted to human gene symbols, whatever the organism studied; row order is not kept.

Genes (8): ACTB, CYP11A1, CYP17A1, CYP19A1, GAPDH, HPRT1, HSD17B1, HSD3B1
Column: 12020_2023_Article_3458.nxml--Gene
Caption: using Tri Reagent as described elsewhere [30]. RNA concentration was quantified using a NanoDrop ND-**1**  Oligonucleotide sequences of primers used for RT-qPCR analysesCYP17A1CYP11A1HSD3B1StARCYP19A1HSD17B1ACTBHPRTGAPDH

Paper: PMC10618382
